Paper: PMC10353863
Gene lists read by software from the paper's tables and supplementary files (Rummagene). Names were converted to human gene symbols, whatever the organism studied; row order is not kept.

Column: elife-83870.pdf-0-MCM2; elife-83870.pdf-0-MCM2_1
Genes (5): MCM6, MCM4, MCM3, MCM7, MCM5
